Paper: PMC11730137
Source: Rummagene, which extracts columns of genes from supplementary tables. Genes are given as human symbols even where the study used another organism, and not in the table's order.

Column: 12931_2024_Article_3086.nxml-Table_1-Protein; 12931_2024_Article_3086.nxml-Table_2-Protein; 12931_2024_3086_MOESM1_ESM.xlsx-Table_S4-protein; 12931_2024_3086_MOESM1_ESM.xlsx-Table_S6-Gene; 12931_2024_3086_MOESM1_ESM.xlsx-Table_S7-Protein; and 1 more
Genes (5): ADAM19 IL7R IL1R1 CD200R1 ECM1

Column: 12931_2024_3086_MOESM1_ESM.xlsx-Table_S1-exposure
Genes (748): NPPB MMP1 IFNAR1 PLAU FAM20A DSG2 IL1RAP APOA5 CFHR1 CBLN4 DUT HPX C1QTNF3 TMEM190 SFTPB LBP S100A7 CRISP2 HS6ST1 MPO ACP6 REG1A CBR3 MMP7 TXNDC15 QDPR B4GALT1 ITIH5 PEAR1 SVEP1 ADAM23 MYORG NID2 MAN2B2 PDE5A CLEC12A C4BPA FLRT3 AFP IGLL1 FAM171B CRELD1 CTSC CXCL11 FLRT2 FAM3D PLA2R1 CDCP1 CD300A PZP ADH5 SCUBE1 FCGR3B OLFM2 GRAMD1C REG4 NPTX1 IGFBP5 NPNT CLEC11A MGAT4B AKR1C1 SPINK2 PPID EVA1C HGFAC ASPH NAGPA PCSK1 CRP NEGR1 CCL27 ESD TCN1 CCL3L1 NCAM1 IFI16 AHSG ST3GAL1 HDGF UNC5D CKM GKN2 OSMR BOC TREM2 SOD3 FCN3 HAVCR2 CPNE1 CHST9 ASPN PTN NTN1 TMEM132C SIRPA HSPB1 NLGN2 LMNB1 CCL18 LILRA5 MMP12 SEMA4D FUT8 MMP2 OAF ARFIP1 IBSP QSOX1 SMPD1 PATE4 CFHR5 NMB SRL FOLH1 IL36R DSC2 EPHB2 CROT GP1BA LEAP2 CTRB1 CNTN1 NFASC SIRPG TIMP2 CST1 FUT3 PTHLH CA3 NTM CTSS MANBA IGFLR1 NRP2 UGT1A6 HPSE TMEM106B GALP CEL F11 CSF2RB CA10 IL16 ACP5 PRCP NAAA CD8A LSAMP ICAM5 LRPAP1 NCAM2 CD14 PDCD1LG2 PGM1 RETN GFRAL CD177 ESAM ANG VIT SPINK1 CA6 APCS RECQL QPCT NTNG1 CTSD AKR1B1 INPP5B AGT MMP8 CD300E PDGFRB FCER2 EDAR RARRES1 PDIA5 C1RL DKK3 B3GLCT TIMP4 PCOLCE2 CST4 RBP4 OAS1 ASIP CNP EGF CST2 IL23R NCR1 METTL24 PCDH9 LGALS2 COL6A1 COL18A1 SHANK3 PSAP TGFB1 PDLIM4 B3GNT8 B4GALT6 HGF CPXM1 CNTN5 MATN4 GPC1 TNFRSF6B BPIFA2 THBS2 MAPK13 RPN1 ZG16B GHR CPB1 CCL23 CNDP1 GLCE CRHBP CLMP LYVE1 CD209 GDF15 CD5L GGH GPX7 FCN2 RNASE3 ACP1 MRC2 TCN2 NTN4 IL10RB WFDC5 CLEC1B IL27RA SCARF2 CNTN2 RET CCL15 APMAP PPIL1 CCL4 SPATA20 SMOC1 PLXNA1 ALPP PLAUR ASAH2 CST5 CAPG RGMA MBL2 ECH1 APOL1 SPINK6 IL1RN GAA OLR1 CNTNAP2 CTSB C3 LILRB2 LILRA3 CLEC4C ADAM12 VSIR RNASE4 CYB5D2 ENPP5 IL1R1 CRISPLD2 SIGLEC12 PRTN3 PTGR1 ARSB IL1R2 SPINT2 IL18R1 MANF CRTAM PTPRU TNFRSF10B POFUT1 LGALS9 FGF2 RRM2B LAG3 SPON1 SPON2 CCL4L1 HP RNASE1 CCN5 TEK KYAT3 LHB NTRK3 TIMP3 ERLEC1 IDUA SCARF1 TYRO3 FETUB FUT5 CPM TPST1 LRP8 LMAN2L MTRF1L SHBG IL18 PLEKHA7 BST1 PSAPL1 LCT CCN2 FCRL3 GLRX2 GP6 FKBP7 EGFR FMOD ALPG B4GALT2 CPB2 TYMP HSP90B1 MANEA CBR1 SIGLEC6 PCYOX1 PDIA3 LRIG3 LGMN POGLUT1 ENPP7 TPST2 MIA UST PRSS22 NMRAL1 CP XCL1 OBP2B MAN1C1 RFESD TEPSIN CD300C CA13 DKK1 APOF C5 COL15A1 IL12B PNLIPRP2 LGALS3 GNPTG MSMB UXS1 LRRC15 CRTAC1 LGALS4 VWA2 CBLN1 COCH BPI CCN4 AKR7A2 NOG CPA4 DEFA1 PDGFD UBASH3B ADA2 EBI3 PLG NUDT12 PCSK7 IFNLR1 ACHE CHIT1 THSD1 BCAN CST7 SERPINA3 EMILIN3 CYTL1 F7 SHMT1 COLEC12 CSF1 DKK2 DNAJC30 QPCTL PAM PRXL2A LEPR CSGALNACT2 PRDX6 IL17RD GNLY ROR1 EFEMP1 WFDC1 HIBCH IL7 GFRA1 KLK7 C1QC GSTP1 IGF2R KDR SELL NT5C PLA2G2A SEMA5A LILRA6 RGMB VAV1 TMEM132D SECTM1 IL17RB ADIPOQ PROK2 FSTL3 DLK1 ISLR2 APOH FGF19 KIAA1549L B3GAT3 CACNA2D3 FSTL1 MXRA7 SERPINF1 IGDCC4 PI3 IGFBP7 MTHFS LY86 CLEC3B PCOLCE CHI3L1 CFH GDI2 CD59 SNCA NPW PSG4 PPA1 MAPKAPK2 FBLN1 CRLF1 CFI DYNLL2 ACE DPEP1 KNG1 POGLUT3 POFUT3 WFIKKN1 VEGFA WARS1 LILRA4 CREB3L4 UCMA NPTXR SIGLEC7 AFM HPGDS FCRL6 DPP7 PXDN CFHR4 PCBD1 TNFSF15 SLAMF7 AP1G2 UNC5C PSMB1 ARHGAP1 ST3GAL6 IL17RA PENK RTN4R CD55 CCDC126 MFAP2 FGL1 AZU1 MFGE8 AKR1A1 PGLYRP2 GPC5 CALCOCO2 PPT1 SFRP4 TREML1 MANSC1 GFRA2 EPHA2 OXT SEMA3G PSG3 CREG1 IL6ST RIDA ERAP1 SCG3 FAM151A KLK8 B3GALT6 LILRB5 DCBLD2 LRRC4C IL12RB2 TGFBI LECT2 RSPO4 GSN FLT4 GP5 IL5RA FTCD FAH DEFB1 CD274 GNRH2 PRSS57 F10 FGFR3 NQO1 BTNL8 LPA HBZ SEMA4C ADH4 C1orf56 CXCL16 RSPO3 SPINK5 CDNF PKDCC GLTPD2 CDH11 LRP12 NUDT9 POSTN ALCAM PIANP CPZ KLRB1 SPINT3 SELP TFF1 RAB6B MMP9 THBS4 MAN1A2 OSCAR ERO1B TFPI LRRN1 DEFB104A TMEM132A RARRES2 SERPINF2 FAM3B CD200R1 TNFRSF19 GLO1 MGP BPIFB1 SPOCK2 MMP10 FCRL1 PIGR AOC1 NAGK CTSF MMEL1 SPARCL1 SULT2A1 KLK10 LANCL1 LAMC2 H6PD ENTPD5 FCN1 CCNH NRP1 BPNT2 CLPS RMDN1 CD7 ECM1 LILRB1 TPSB2 CASP3 XXYLT1 APOB CHST12 SERPINE2 SERPINA11 GRN PLAT OLFM1 GNMT FABP1 CCL8 IL15RA TF KLK13 ST6GALNAC6 C1QTNF5 FRZB SELPLG CRYZ GALNT16 CLIC5 LY9 CD48 CCL5 CCN6 PDCD5 CST6 C1QL1 GSTM3 DPT ENTPD1 DNER ANGPTL1 JAM3 QSOX2 SIGLEC14 F13B AMY2B SPOCK3 FCRL4 DLL1 NEO1 CD33 APOA1 EPHB6 ISG15 GSTA1 IL11RA FN1 IDO1 SWAP70 ADAM22 CNTN4 ART4 GPNMB TNFRSF11A ICOSLG PLXNB2 IL18RAP PTGFRN NELL1 CHRDL2 KIAA2013 ORM1 CTSH C9 SLITRK3 SERPINA1 PGLYRP1 AMY1A TIRAP LRP11 C7 GZMM PLXNC1 RNASE6 MGAT2 PTGDS CXCL10 POMGNT2 BTD SIRPB1 LGALS3BP WFIKKN2 SIGLEC9 ART3 HDHD2 ADAM19 PPIE SERPINA4 ENDOU FGFBP3 ICAM1 ADGRE2 CST3 RELT NQO2 VWC2 PCSK9 PF4V1 REG3G PYY CCL16 CDON ADAMTS13 IL22 ERAP2 LIPN CLN5 PEBP1 MANSC4 S100A4 FCGR2B RNPEP TAPBPL GSTO1 TREML2 PREP IL7R TIE1 IL34 CNTFR TNFAIP6 RNASE2 CA8 IL9 ADH7 CPQ CHL1 APOBEC3G VEGFC CCL14 UROS CA1 SEMA3C HSD17B14 ITIH2 PIP CCL25 ADM MCAM TREM1 ULBP3 ATP1B2 SEMA3E CXCL6 ALDH3A1

Column: 12931_2024_3086_MOESM1_ESM.xlsx-Table_S3-Protein
Genes (6): GPC5 SPARCL1 SERPINA4 FGF19 IL9 PLXNC1

Column: 12931_2024_3086_MOESM1_ESM.xlsx-Table_S5-Gene_Name
Genes (29): ADRB2 TSLP CYSLTR1 NR3C1 PDE3A GATA3 PTGDR2 IL17A IL13 PDE4B CHRM3 IL5RA SERPINA6 ALOX5 CHI3L1 GPR183 LGALS3 ADRA1A CYP3A4 CCR7 IL7R ITPR3 IL5 FCER1A HRH1 S100P CXCR2 SLC25A21 CHRM1
